Paper: PMC4381256
Gene lists read by software from the paper's tables and supplementary files (Rummagene). Names were converted to human gene symbols, whatever the organism studied; row order is not kept.

Column: cancers-07-00179.pdf-1-CDK
Genes (15): CDK3 CDK5 CDK14 CDK10 CDK16 CDK8 CDK7 CDK2 CDK13 CDK1 CDK6 CDK4 CDK9 CDK15 CDK12

Column: cancers-07-00179.pdf-4-Target
Genes (5): CDK9 CDK7 CDK8 CDK10 CDK6

Column: cancers-07-00179.pdf-5-Target
Genes (11): CDK14 CDK13 CDK11A CDK11B CDK20 CDK12 CDK16 CDK18 CDK19 CDK17 CDK15
